Gene lists read by software from the paper's tables and supplementary files (Rummagene). Names were converted to human gene symbols, whatever the organism studied; row order is not kept.

Genes (5): GSS OXR1 EPHX1 TPO CAT
Column: EHP36.nxml--Mapped_gene
Caption: LONP1, CAT, and TPO expression levels in peripheral blood cells of the BAMSE children (**Table 4**)  Associations between current NO2 exposure and gene expression levels in the children of the BAMSE (n = 239) and INMA (n = 111) cohortsTPOINMA 4 yearsCATLONP1SLC25A28PLVAPGPR55Results presented per 10-μg/m3 increase in NO2 exposure current with biosampling in the BAMSE and INMA cohorts. LogFC, logarithm fold-change (1 unit of the logFCs translates to a 2-fold change in expression). In the INMA cohort, cell count estimation using expression data was performed using R package CellMix and Abbas data set. Actual cell counts in BAMSE were used. aAdjusted for sex, age, municipality at birth (only in BAMSE), maternal smoking during pregnancy, and cell composition.

Genes (6): SLC25A28 CAT PLVAP GPR55 LONP1 TPO
Column: EHP36.nxml--Gene

Paper: PMC5226705
